Gene lists read by software from the paper's tables and supplementary files (Rummagene). Names were converted to human gene symbols, whatever the organism studied; row order is not kept.

Genes (17): AFF1 CFL2 ZP3 APOA1 TPI1 CSTB H3C13 CKB PRDX1 ACTG1 UCHL1 HPX HBE1 NME2 SERPINA1 TF ALB
Column: 12864_2024_Article_10309.nxml-Table_1-Genename

Genes (12): NME2 SERPINC1 FLNA TAGLN3 KRT8 HPX LTF TF CNDP2 ALB SERPINA1 MUC6
Column: 12864_2024_10309_MOESM2_ESM.xls-Ovarian_fluid-Unnamed_2

Genes (84): CKB TKT PSMC5 HADHA MYL6 PYGM RPL4 PSMA1 MALRD1 ATP5F1A CCT2 HSPD1 FSCN1 GOT2 TPI1 AIFM1 RAN LDHB COX5A S100A1 ZP4 EEF1G HSP90AA1 GATD3 AGR2 PRDX4 PA2G4 NPEPL1 TUBB3 SOD1 CSTB PDIA3 VDAC2 HADH CALR HSP90B1 PHGDH PSMA3 EEF1D ACAA2 SAR1A ADH5 HSPE1 ACO2 HSP90AB1 PRDX1 ZP1 SHMT1 CCT8 CNP RPLP2 UCHL1 GLO1 ALDOC GSTO1 GAPDHS TUBB4B GSN CCT5 ATIC ZP3 HARS1 RPS3A P4HB RPL27 VCP ZP2 PGM1 NACA RPS4X NME2 ATP5F1B ASL EIF5A QDPR AHCY GSTT2B EEF1B2 MDH2 HSPA5 PPIB PDHB ATP5PD EEF2
Column: 12864_2024_10309_MOESM2_ESM.xls-Eggs-Gene_name

Genes (250): CLEC3B HBB ALOXE3 A2ML1 ZC3H13 VCAM1 CTSC HNRNPA0 C4A CLIC1 CDH3 VIM BLVRB CDH13 IL2RG SERPIND1 C3 SERPINF2 SORL1 ASPG TPP1 CFI GALNT12 CFL1 OLFM4 PTGDS H2BC21 UBB HNRNPAB CSRP1 PRDX5 C8G DGKD SYTL1 CNDP1 TLN1 CAMP C6 PGLYRP2 NPEPPS FGB PLXDC2 MST1 DAB1 PLG MALRD1 CBLIF MYOC AHNAK C5 LRG1 C8B ALPL IDH1 LYZ LCP1 ITIH2 COL5A1 CSPG4 ITIH3 CS SLC4A1 CFHR1 COTL1 F9 KNG1 COL11A1 F11 LMNB2 HP CTSD ACTR2 MOB4 APOD SLK F2 GSTP1 CPNE3 EZR CA13 C8A C7 HPGD HTRA1 TGFBI TG MMP2 CP APOC1 SOD3 MASP2 LRP4 CHIA CAPNS1 C9 LTA4H VCL SERPINF1 ATP6AP2 FGA TTR ITGB2 UBA52 LMNA LUM F10 LPL PXDN CTBS LRRC15 ALDH1A3 HABP2 GC SERPINA1 ATP1A1 PLS3 BST1 CES5A SCIN THBS4 C4BPA CST3 FBLN1 MMP9 FER HGFAC CLSTN1 SORT1 AK1 EHBP1 ACTR3 GPD1 ARPC3 CTSB CETP H1-3 CPB2 SELENBP1 SERPINB6 ALDH2 VNN1 CLEC11A NTAN1 ACTN4 TFF2 HRG PMP2 GPX1 HBE1 C1QL4 C1S TIMP4 APOB MAN1C1 IGFALS ENPP2 FGG LGALS3BP CRIP1 TNNC2 APOE CR1 EEF1A1 PRG4 FOLR2 PROS1 APOH TYR CKM TCN1 SRI PLA2R1 ASAH1 CLIC4 GSN PVALB CDC42 SERPINA10 MSN CPN2 GPX4 EHD1 ITLN2 CFH CFB CDH1 RAC1 AGR2 VASN LXN ARF4 EPPK1 FETUB VIL1 QSOX1 GFUS COL6A3 MINPP1 ABHD14A C1R RHOA EPHX2 C1QTNF9 FN1 SOD1 UBC ANGPTL5 GPX3 ANGPT1 FAM3C F13B HSPA13 CRISPLD2 SELENOP GNAI1 PLAAT4 PTGR1 AGT AHSG FABP7 LRP1 BASP1 ADIPOQ ERAP2 CALR APOA1 MAN1A1 CTSH AMBP RAB3C SHBG CAPG FAM20C GM2A HBA1 IQGAP1 COL1A2 EEF1D EGF CLEC4E CPZ VLDLR THBS1 CA6 LRP6 EFHD2 CAPN2 LDHA HMGB2 H2BC13
Column: 12864_2024_10309_MOESM5_ESM.xls-Ovarian_fluid-Unnamed_2

Genes (260): PDIA4 RPS19 RBBP7 NPAS2 CRELD2 HYOU1 PSAT1 CLPP ATP5PF SLC12A1 RPL34 BTF3L4 STT3A RBBP4 AKR7L PABPC1 GPI CRYGB NDUFAB1 RRM1 NIPSNAP3A CPVL TMEM43 CAST COQ8A CAPZB C1QBP PIK3C2A ACAT1 MTHFD1 PDHA1 CYC1 RTRAF DUT RPL32 MIF RNF167 RPS21 GYG1 ZPR1 THAP4 ACADVL RPL24 SPACA4 EIF4A2 RPL14 CNP ALDH6A1 ACADL RPL17 GNPDA1 KPNA1 RPL5 CCR7 PSMC2 IMPDH1 PPIA UQCRC1 NDUFS4 PPP2R1A ENTPD3 PDIA5 CST3 GANAB SDR16C5 MGST3 ECI1 RPL9 LAMTOR1 RPN1 CIC PSMA5 NNT TARS1 FBP1 ATP5ME EIF5 PRPSAP1 NCSTN ECI2 ECHS1 ATP5MG LAMP2 THOP1 IFT122 LRRC52 ARHGDIA ALDH7A1 PSMD1 ADSL PSMB4 HSPA4 ZP4 HADHB IGF2BP3 IDH3A TMSB15A NDUFS5 NENF RPL19 FTH1 CISD1 ARL6IP5 TXNDC5 RPS5 LAP3 MYDGF HABP4 PAICS TXNRD3 TXNL1 PDCD5 RPL22 PVALB PSMD13 ALDH18A1 TPM4 RPIA PSMC1 ETFB PLIN2 SUCLA2 MT2A MTPN ATP5IF1 AHCYL2 UCHL5 PSMD14 RPS9 AK2 TPD52L2 RPL21 UQCRB GPNMB NDUFA2 STIP1 RPL7A UROD PTPRM IVD MCM4 NDUFA9 NDUFS3 GART MCCC2 RPS8 RPL35 TXNDC12 RANBP1 RPL13 PARK7 PTER ABCC5 NDUFB7 VWA5A GCSH RPL10 CLNS1A CNPY2 CEACAM5 NME3 ACAA1 IPO5 SET MDGA2 ARPP19 PFKL HSD17B4 PHB2 MANF HSDL2 PRKCSH MRPL39 RPL31 EIF4G3 TUBA1A RPS6 GNS ATP5F1C PCBD2 TUFM TAF3 DCT SGTA PCK2 PSMA8 FCGBP EIF4A1 PC RPL36 RPS7 PRDX3 LOX PSMD10 NDUFS1 NDUFA10 RPS10 NSFL1C BANF1 PPA1 SCP2 LSM1 PSMC3 PYGL SUB1 PCCB NPEPL1 FUCA1 RPL15 RPL18 ACADM NEDD8 ABHD10 FH ZP2 COMT NPC2 PCNA MCCC1 PDIA6 HBEGF RPL11 LCP2 RPS12 PHPT1 SLC25A3 SDHB OAT COX5B GLRX3 IMMT HMGB3 TES RPN2 PPT1 YBX2 RPS28 RPL26 DPP7 SERPINI1 SSB ATOX1 PCYOX1L HEXB MT-CO2 ACAD9 DDOST DNM1L GLG1 PSMB1 ETFA PLIN3 IDH3G PIN1 DDX1 HSPA9 COX6B1 RCN2 DDT SRSF2
Column: 12864_2024_10309_MOESM5_ESM.xls-Egg-Gene_name

Genes (454): LTF GM2A TCN2 CPN2 TGFBI SAR1A HSPA13 FER GALE HARS1 GSTM3 ATP5PD SLC25A6 C1QTNF9 ARF1 RAN UBC FAM20C ITLN2 PGM1 ATP6AP2 TNNC2 FABP7 RHOA CAPG C7 PTGR1 C6 CAP1 PSMA6 SOD3 IDH1 UCHL1 LCP1 MYL12B CAMP ACTG1 YWHAZ ANXA6 LYZ ARHGDIB APOB AIFM1 ATP1A1 CKB FKBP1B GSTO1 CLU RPL8 LMNB2 TF GATD3 RPL3 EGF MMP2 THBS1 GPI YWHAB FOLR2 IL2RG APOD GPX4 GPX1 ITIH3 CLTC APOA1 PRDX1 ATIC ATP6V1B2 EEF1B2 CDH3 PSMC5 RPS25 PA2G4 CSTB ANXA7 AMBP PXDN GPD1 CDC42 PDHB CA13 HBE1 GFUS NARS1 TKT EEF1A1 BST1 MASP2 CHIA VASN ITGB2 RPL27 CFHR1 VIL1 FETUB CPNE3 PYGM MSN IREB2 HP SERPINF1 GLA ALOXE3 TPI1 RAB11A RPS18 SOD1 ACAA2 HNRNPA0 EPHX2 TALDO1 GDI2 HNRNPAB RPS3 COL11A1 ASTL EEF1D HSPD1 RBP4 COL15A1 THBS4 MST1 LRP1 COX5A RAB11B CRISPLD2 GLO1 CAPN2 DAB1 CKM HADH LPL GOT2 FN1 SELENBP1 NCCRP1 FBLN1 HGFAC LRP6 AHNAK EZR CP KRT8 TPP1 C8A C1S ALDH2 RPS20 COL6A3 PTGDS C1QL4 ACTR3 PKM PRDX5 CFI HTRA1 GAPDHS G6PD MYOC RPS2 SYTL1 AK1 VLDLR ZC3H13 F10 ENO3 CTSB RPLP2 MYL6 HSP90AB1 APOE ERAP2 TPT1 PPIB CCT5 CLSTN1 GSN ALAD HRG NPEPPS VCAM1 RPL4 OVCH2 EFHD2 ALPL SRI HBB EPPK1 CTSD CNDP1 RPL6 ENO1 PLAAT4 FLNA VNN1 FKBP3 ATP5F1B YWHAE HADHA PFN2 EEF2 CTBS CST3 KXD1 GLRX PFN1 TCN1 CDH13 PSMA4 TXN PHGDH PSMA1 TPM3 MALRD1 TUBB4B FOLR3 A2ML1 RAB27B ANXA4 AGT CTSC C9 GC SHMT1 CTSH CLIC1 YWHAQ SERPINC1 P4HB NUCLEOLIN NPEPL1 PSMA3 PPIA CS C5 HSPA5 ASAH1 CAPNS1 PGLYRP2 CYB5R3 MOB4 ANXA1 ALB ASPG UMODL1 NACA HBA1 ZP4 QDPR CNDP2 PROS1 CES5A F2 H2BC13 MYH10 MYH11 F13B APOH SERPINB6 C8B ACTR2 LDHB GOT1 C8G HSPE1 LXN SDHA CNP AGR2 LDHA PRG4 DLD S100A1 TYR KNG1 ANGPT1 ALDOC RACK1 HABP2 SERPINA10 HMGB2 VTN GLUD1 ADH5 BLVRB ZP2 ANXA11 CALR ACTN4 ASS1 ITIH2 PDCD6IP PGD CALM1 LUM ARPC3 SORL1 SELENOP OLFM4 PVALB ADAM17 H1-3 VAT1 TAGLN3 PDS5A GSTT2B HPX EML1 CBLIF SCIN H2BC21 FKBP2 CLEC11A SERPIND1 DGKD SHBG ACO2 PLCG1 RAC1 CFH CLEC4E TTR SLC4A1 ENPP2 ALDH9A1 PLS3 PEPD LGALS3BP NTAN1 SERPINA1 CR1 CFL1 QSOX1 TLN1 CPZ ACTN1 C1R C3 MDH2 LRRC15 ASL VCL AHCY WDR1 EEF1G ARF4 MAN1A1 PRDX4 LRG1 PSMA2 ACTC1 CRIP1 F11 MYH9 CA6 CCT2 PMP2 FAM3C CSRP1 HSP90AA1 MUC6 TFF2 BASP1 MAN1C1 HSP90B1 C4A CLEC3B FGB CIRBP FSCN1 ALDH1A3 RAB1A GPX3 PLG NME2 UBA1 CETP ALDOA ZP3 ANXA5 ATP5F1A LRP4 PLA2R1 UGDH GALNT12 PGAM1 ZP1 EHBP1 RAP1B SLK VCP C4BPA EHD1 RAB6A IQGAP1 RPLP0 EIF5A ABHD14A CSPG4 ADIPOQ RPS3A COL5A1 ANXA3 MMP9 H2AC21 COTL1 CTRB1 IGFALS COL1A2 APOC1 UBB SORT1 RAB10 VDAC2 UBA52 DLAT TG CFB TPM4 RPL30 GSTP1 CLIC4 RPS16 UCHL3 LMNA AHSG FGG FGA FABP3 CPB2 CDH1 VIM CCT8 QARS1 PLXDC2 MINPP1 F9 ANXA2 ANGPTL5 PDIA3 HPGD TUBB3 PSAP RAB3C GNAI1 SERPINF2 CAT RPS4X MDH1 LTA4H CTSE TIMP4 H3C13
Column: 12864_2024_10309_MOESM6_ESM.xls-Ovarian_fluid-Unnamed_2; 12864_2024_10309_MOESM15_ESM.xls-Ovarian_fluid-Unnamed_2

Genes (466): RPS28 ACADM CIRBP PFN2 PSAT1 PRKCSH EIF5A DLAT PDIA5 GLRX NENF SERPINA1 THAP4 ACTC1 SDR16C5 NDUFS4 MYH11 TAF3 ACADL SHMT1 SAR1A SCP2 RPL32 GYG1 PCK2 ALAD PSMB1 PA2G4 DDOST NIPSNAP3A MCM4 GALE SUB1 GOT1 MDH1 CTSE FOLR3 PSMC2 ALDOC NARS1 P4HB COMT CST3 RPL22 RNF167 PSMA2 RPLP0 RAB10 AIFM1 FCGBP HYOU1 HSPD1 AK2 PRDX3 HSP90AB1 AHCYL2 ADAM17 RPS3A RAB11A UMODL1 KPNA1 NPC2 CCR7 PFN1 SLC25A6 RPS2 NDUFS1 PYGL WDR1 SLC25A3 MT2A QARS1 CYC1 PCCB ENTPD3 BTF3L4 FBP1 SLC12A1 RPL24 NEDD8 PIK3C2A RPL31 RPL15 PSMC1 PHGDH ALDOA NDUFA2 AHCY ARF1 ATOX1 IREB2 HADH LAMTOR1 NDUFA9 RAB27B MIF PDS5A ETFB HSPA5 VCP KRT8 HPX RAB6A ZP1 PTPRM HARS1 HABP4 SOD1 TUFM SSB ASL TKT GSTP1 RRM1 ANXA6 NME2 MT-CO2 GOT2 ATP5F1B UCHL3 RPS5 ANXA4 DPP7 EEF1B2 NCSTN NME3 STT3A RPS12 SET RPLP2 RPL5 PDHB FKBP1B RPN1 ATP5F1A MALRD1 EEF1D PSMC5 PSMA6 MGST3 TARS1 FKBP2 ANXA5 TPT1 FABP3 ENO3 PDIA4 PSMC3 CALM1 IDH3G COX5B ZP3 RPL30 HSPA4 ACAA2 PFKL RPL26 ENO1 CLU TUBB3 GLUD1 COL15A1 RPS16 CNDP2 IMMT GNPDA1 RANBP1 GPNMB RPS18 CAT YWHAB C1QBP ACTG1 PYGM RPL18 CLNS1A PRDX1 MUC6 VTN RPL17 ALDH7A1 PDIA6 LAMP2 ABCC5 LTF UBA1 HSPA9 MTHFD1 IGF2BP3 TUBB4B OVCH2 ATP6V1B2 VDAC2 TPM3 RPL9 CRELD2 ALDH9A1 FUCA1 STIP1 CNPY2 RPS21 RAB1A RPL34 PSMB4 SDHB PSMD1 RPL3 OAT RAP1B GNS LDHB SPACA4 PPT1 RPL7A LRRC52 HADHB CAST ADSL BANF1 ALDH6A1 HMGB3 RPN2 CALR PHB2 ALB YWHAQ NACA AKR7L PKM FTH1 ANXA11 HBEGF PHPT1 CIC PC CISD1 PPP2R1A RPS9 TMEM43 ARHGDIA HSP90B1 GLO1 RPL6 PDCD6IP NDUFA10 H2AC21 SERPINI1 ATP5F1C HSDL2 MDGA2 CAP1 HEXB GART NDUFB7 ECI1 GCSH PCYOX1L ARL6IP5 UROD PGD NPEPL1 PLIN3 UQCRC1 SGTA GATD3 TXNL1 ANXA7 TXNDC5 GLG1 GLRX3 COX5A PSMA5 RPL11 CRYGB DUT RPS20 PRDX4 RACK1 RPS3 PSMD10 PSMD14 PDHA1 FH PPIB TPI1 ADH5 EIF5 RPS8 MCCC1 NDUFAB1 RPL14 SRSF2 PSMA4 DNM1L PVALB PSMA3 TMSB15A PRPSAP1 CKB RPS19 RPL21 TAGLN3 PDIA3 ABHD10 NDUFS3 PLCG1 RCN2 H3C13 PLIN2 UGDH PPIA ZP2 ECI2 NNT PGAM1 DLD GDI2 SDHA RPL35 GANAB COX6B1 ZPR1 ATP5IF1 ATP5PF MTPN LAP3 PCBD2 RPIA YBX2 TXN MYH10 HADHA MANF ACO2 G6PD CYB5R3 NCCRP1 GLA MYL6 FKBP3 CCT2 CTSD GAPDHS YWHAZ DDX1 EIF4A2 RPL8 CTRB1 RBBP4 RTRAF HSD17B4 RPL36 RAB11B TF CNP PCNA RPL19 ACTN1 NDUFS5 IVD PGM1 ACAT1 RBP4 IFT122 LOX HSP90AA1 ZP4 ETFA EEF2 ECHS1 CCT8 RPL27 ATP5MG ATP5PD FLNA RBBP7 ARPP19 QDPR RPS25 AGR2 PPA1 VAT1 ANXA3 PSMA8 TUBA1A MYH9 CLPP MYL12B TCN2 NPAS2 UCHL5 NSFL1C GSTO1 RPS10 MRPL39 RPS4X MDH2 ACADVL LCP2 CEACAM5 LSM1 ATP5ME ARHGDIB EIF4A1 ATIC TXNDC12 RPL10 GSTM3 SERPINC1 RPS6 CSTB PTER VWA5A CAPZB TALDO1 EIF4G3 PEPD RPS7 RPL4 ALDH18A1 TXNRD3 COQ8A GSN YWHAE DCT IDH3A IMPDH1 PABPC1 GPI ANXA2 KXD1 PAICS PSAP RPL13 SUCLA2 MCCC2 HSPE1 PSMA1 UCHL1 TPD52L2 ACAA1 PSMD13 PARK7 CCT5 UQCRB RAN FSCN1 TES PIN1 MYDGF GSTT2B ASS1 EML1 ASTL EEF1G S100A1 CLTC PDCD5 DDT ANXA1 THOP1 NUCLEOLIN CPVL TPM4 ACAD9 IPO5
Column: 12864_2024_10309_MOESM6_ESM.xls-Egg-Gene_name; 12864_2024_10309_MOESM15_ESM.xls-Egg-Gene_name

Genes (261): SERPINA10 RAC1 CALR HTRA1 SERPINF2 ITIH2 MUC6 SERPINA1 LRP4 BLVRB PXDN ANGPTL5 CES5A DGKD MINPP1 A2ML1 LDHA ALDH2 PLA2R1 C5 RAB3C MAN1C1 CFL1 CFI SCIN ALPL CRISPLD2 MMP9 C8A SERPIND1 CETP BST1 FN1 TLN1 ARF4 APOA1 CLIC4 PTGR1 TYR GM2A HBE1 ITGB2 ACTR2 BASP1 C8B HRG VIM ATP6AP2 IGFALS ADIPOQ HPX EPHX2 CAPG TF ASPG CPB2 CR1 UBA52 C1QTNF9 CPN2 MAN1A1 HSPA13 SERPINF1 EHBP1 LTA4H SYTL1 TCN1 LRG1 CKM C8G CNDP2 ABHD14A C9 AGR2 ALOXE3 CDH3 KRT8 C3 GNAI1 H2BC21 PGLYRP2 EGF GPD1 RHOA CFH NPEPPS H1-3 ENPP2 SERPINC1 CLEC3B FABP7 LRP1 SLK PLG F9 CSRP1 PTGDS SERPINB6 ATP1A1 CPZ COL5A1 EEF1A1 COL6A3 C4BPA HPGD UBC HMGB2 SELENOP COL1A2 CTSB MSN SORL1 ITIH3 CRIP1 MOB4 CBLIF IL2RG KNG1 F10 DAB1 FGA IDH1 F13B COTL1 UBB VLDLR APOH TGFBI SOD1 QSOX1 CP ITLN2 COL11A1 LMNA CDH13 LGALS3BP THBS1 ZC3H13 IQGAP1 PLS3 ERAP2 TFF2 HABP2 VIL1 ACTN4 LPL NTAN1 CLSTN1 CDC42 CPNE3 LRRC15 C4A APOC1 PROS1 F11 LXN HP TTR PVALB CAMP PMP2 SOD3 PRDX5 CST3 PLAAT4 CLEC4E EHD1 LCP1 LRP6 ARPC3 F2 MYOC ACTR3 AK1 TG FAM3C FGG AMBP TNNC2 GPX1 C6 PRG4 CLEC11A AHNAK APOB SORT1 CLIC1 SLC4A1 AHSG MASP2 C7 EZR AGT VNN1 GFUS LMNB2 GSN CTBS MMP2 TAGLN3 FBLN1 ALDH1A3 SRI ALB VCAM1 TIMP4 THBS4 ANGPT1 CHIA GPX3 HNRNPA0 OLFM4 FOLR2 CFHR1 C1QL4 APOE PLXDC2 CDH1 MST1 FAM20C NME2 MALRD1 FER APOD HBA1 ASAH1 CAPNS1 FETUB TPP1 HBB C1R LUM CA6 H2BC13 CNDP1 CFB LTF EEF1D CSPG4 GC C1S FGB LYZ CTSC EPPK1 CAPN2 GALNT12 SHBG VASN CS GSTP1 SELENBP1 CTSD CA13 HNRNPAB HGFAC VCL GPX4 FLNA EFHD2 CTSH
Column: 12864_2024_10309_MOESM7_ESM.xls-Ovarian_Fluid-Unnamed_2

Genes (340): PSMD10 P4HB MYL6 TXNRD3 LAMP2 PDCD5 SGTA RPL4 PHB2 EIF5A LDHB MT-CO2 SDR16C5 MANF NDUFA10 NPEPL1 NDUFB7 GLRX3 SCP2 NDUFS4 GNPDA1 RBBP4 MDH2 KPNA1 ZP2 PFKL ZP4 TPI1 PSMA5 TXNL1 CLPP RPS12 HEXB NACA ACAD9 RANBP1 EEF1G RBBP7 ATP5F1B RPS4X NME2 ZP1 RPL35 RPLP2 RPS6 RRM1 FTH1 ATP5IF1 GAPDHS PSMC3 IPO5 HARS1 CCT8 SUCLA2 HSD17B4 RPS3A RPL18 PRDX1 CRELD2 TMSB15A UQCRB ALDH6A1 ACADM SAR1A ACADL RPL10 CKB RPL24 CAPZB CNP VDAC2 PYGM ATP5F1A NDUFAB1 EEF2 SUB1 DNM1L ATOX1 PSAT1 RPS7 HSP90AA1 RTRAF VWA5A HADH TXNDC5 HSPA5 HSPE1 RPS5 RPL36 HSPD1 ATIC PIK3C2A ECI2 PSMB4 MDGA2 DUT EEF1B2 ZPR1 STIP1 NDUFA2 PCBD2 GNS RPL17 RNF167 PTPRM PPA1 PSMC5 LCP2 PHGDH RPL15 TUFM ADH5 RAN CCT5 ALDH7A1 PSMC2 ARPP19 TKT GSTT2B SSB HSDL2 TPD52L2 PLIN2 MTHFD1 RPS9 PDIA3 HYOU1 LSM1 IDH3G IMMT MALRD1 OAT PSMD13 PA2G4 THAP4 DPP7 RPL22 NENF TUBB3 MT2A RCN2 GART MTPN RPS19 AIFM1 ENTPD3 ATP5F1C ATP5PF RPS8 ACO2 DDX1 PCCB GOT2 PPT1 UCHL1 ASL C1QBP HSPA4 PSMD14 EIF4G3 EIF4A1 TAF3 DDOST COX5A ETFB PVALB AK2 NDUFA9 RPL27 CPVL PCYOX1L SERPINI1 PSMA8 RPL21 FSCN1 CEACAM5 EIF4A2 NPC2 RPS10 HSP90AB1 MCCC1 ECI1 ZP3 MCCC2 FUCA1 CALR ACAA1 PIN1 PDHA1 HADHA MYDGF NEDD8 TXNDC12 PSMD1 ATP5ME HMGB3 AHCYL2 RPS21 NDUFS5 SHMT1 CYC1 NDUFS1 COMT STT3A SLC25A3 RPN1 GCSH NIPSNAP3A PC YBX2 NNT RPL32 COQ8A GLO1 RPS28 PAICS HBEGF RPL19 PRDX4 CISD1 PCNA CSTB PABPC1 PCK2 ABCC5 RPL11 GANAB FCGBP ALDH18A1 RPL5 CIC SDHB PDIA6 PTER TUBB4B PRKCSH COX6B1 RPIA HADHB PDHB MIF SET CST3 CCR7 GLG1 PRDX3 GPNMB PARK7 GYG1 HSP90B1 UROD HSPA9 TUBA1A SPACA4 QDPR PSMB1 ATP5MG IMPDH1 LOX ADSL RPL13 GSN ARHGDIA NME3 AHCY RPL9 AGR2 BANF1 PPIB CRYGB COX5B EEF1D UCHL5 UQCRC1 S100A1 LAMTOR1 IGF2BP3 THOP1 PGM1 TARS1 PPP2R1A ACADVL PDIA4 PRPSAP1 LRRC52 ETFA MGST3 IDH3A DDT VCP RPN2 PLIN3 MCM4 LAP3 EIF5 DCT ACAT1 BTF3L4 PSMA1 RPL7A TES ALDOC SRSF2 CLNS1A CCT2 RPL34 IFT122 PYGL RPL26 ARL6IP5 AKR7L PSMA3 ATP5PD ACAA2 PPIA NPAS2 TPM4 GATD3 PDIA5 PSMC1 NSFL1C MRPL39 RPL14 CNPY2 NDUFS3 GPI CAST SOD1 RPL31 HABP4 GSTO1 IVD ABHD10 ECHS1 FH FBP1 NCSTN PHPT1 TMEM43 SLC12A1
Column: 12864_2024_10309_MOESM7_ESM.xls-Eggs-Gene_name

Genes (197): KRT8 TKT C4A CKM HBE1 C8B PKM SERPINC1 GLRX AHCY F11 ERAP2 CLU ENO1 SERPINB6 COL6A3 BST1 C8G TF MYL6 FGA COL15A1 FKBP2 COL11A1 RBP4 TCN2 GOT1 FN1 PMP2 NCCRP1 RPS3A FABP3 MYH9 CALM1 KNG1 COL5A1 C3 A2M SORT1 HSP90AB1 PROS1 THBS1 TYR SOD1 ANGPT1 ADIPOQ CLIC1 ENO3 ITIH2 CTSD VASN SERPIND1 MST1 ANGPTL5 CTBS PRDX1 SLK PSMA1 HP ATP1A1 LDHA ITIH3 TCN1 YWHAB TPM3 APOA1 PRG4 CLTC TG ITLN2 RPLP2 GM2A C8A HRG TXN ENPP2 MMP9 ATP6V1B2 LGALS3BP CP ALB ASS1 FSCN1 IL2RG C1QTNF9 DGKD NPEPPS FGB SERPINF1 APOC1 FAM3C PSAP SERPINA10 CFB EEF2 YWHAQ LUM FGG CNP GPI CSTB H2AC21 F2 ACTC1 FABP7 PGLYRP2 CKB ALDH9A1 GSTP1 CFL1 HTRA1 TTR PTGR1 PGM1 CDH1 CHIA IDH1 CLEC4E VCP LPL TFF2 HBA2 VCAM1 GDI2 UBA1 WDR1 SOD3 GFUS GSN CCT2 CIRBP AHSG VNN1 PGAM1 CAMP GSTO1 GC AGT APOH SERPINF2 PLG COL1A2 ATIC CTSH MSN PHGDH MDH1 OVCH2 CNDP1 GPD1 LYZ PFN2 PFN1 PTGDS TPM4 PDCD6IP LMNA CDH13 TPI1 C9 SHBG UCHL3 AMBP HSPA13 GSTM3 MINPP1 MYOC MDH2 CA13 ADAM17 FETUB F9 HPX SELENOP PYGM TUBB4B EEF1G COTL1 CES5A RAN UCHL1 CCT8 APOE GLO1 ALDOA SHMT1 ANXA5 YWHAZ SAR1A GATD3 CFI H1-3 UBA52 SERPINA1 CNDP2 CST3 TNNC2
Column: 12864_2024_10309_MOESM11_ESM.xlsx-Arkusz1-Supplementary_Table_S13_Comparison_of_ovarian_fluid_OF_and_seminal_plasma_SP_proteins-_list_of_common_and_specific_proteins_in_OF_and_SP

Genes (258): PVALB NME2 UMODL1 HNRNPAB ANXA1 RPL8 C6 VAT1 UBB RPS20 EHBP1 CAPN2 SYTL1 CTSC CS CPN2 RAB6A MOB4 GPX3 DAB1 LRRC15 PDHB CRIP1 CCT5 ALPL EEF1D SLC25A6 ITGB2 CTSB CDC42 MUC6 ACTR2 TIMP4 CPNE3 LDHB ARF4 DLD GNAI1 H3C13 SCIN CAP1 CPZ GSTT2B APOB QSOX1 CSPG4 RAP1B C4BPA LTA4H UBC SDHA ACO2 PEPD CLSTN1 ANXA4 ABHD14A AGR2 CALR HMGB2 BLVRB ASPG MMP2 CLIC4 FAM20C TPP1 F10 EPPK1 VCL CPB2 EIF5A PA2G4 KXD1 RPL4 ANXA6 CR1 CAT HADH LTF LMNB2 UGDH RAB11A CA6 VIM H2BC21 APOD SRI ARF1 H2BC13 PLA2R1 RPS4X PLCG1 MYL12B IREB2 CTSE RHOA CAPNS1 PSMA2 HSPA5 CFHR1 EPHX2 PDS5A GAPDHS P4HB LRP1 RPS3 F13B IGFALS FOLR2 C1QL4 HSP90B1 PLXDC2 ZP3 ANXA11 PRDX4 FKBP1B VTN GLUD1 G6PD EEF1B2 ALDH2 HARS1 CTRB1 PPIA LRP4 NUCLEOLIN CFH TLN1 RPS16 FER ATP6AP2 PSMC5 RPL6 ATP5F1A HABP2 ATP5F1B S100A1 MYH10 ASTL FBLN1 C7 RAB10 HBA1 ALAD LCP1 THBS4 ACAA2 C1S GPX1 LXN RPS18 PGD TAGLN3 SORL1 CLEC3B PSMA3 HADHA ZP2 CBLIF EGF ANXA3 ACTR3 AK1 EEF1A1 PXDN C1R ALDOC ANXA2 CRISPLD2 VDAC2 OLFM4 MAN1C1 GOT2 NTAN1 EHD1 ATP5PD HSPD1 CYB5R3 RPL27 RPS25 FOLR3 EML1 TUBB3 CETP VIL1 ZC3H13 TALDO1 SELENBP1 CAPG RPLP0 RPS2 EZR ACTN4 HSPE1 HNRNPA0 PPIB PLS3 ADH5 ARPC3 PSMA4 ANXA7 RPL3 LRG1 AHNAK CLEC11A PLAAT4 ZP4 HGFAC GALE BASP1 RAC1 SLC4A1 NPEPL1 QDPR ASAH1 RAB11B VLDLR ZP1 RPL30 HPGD HSP90AA1 ACTN1 FLNA RACK1 MAN1A1 ALDH1A3 AIFM1 ALOXE3 PSMA6 FKBP3 NACA DLAT LRP6 TGFBI PDIA3 MASP2 RAB27B RAB3C RAB1A PRDX5 QARS1 HBB COX5A GPX4 ARHGDIB GALNT12 IQGAP1 EFHD2 ASL YWHAE NARS1 ACTG1 CDH3 MYH11 C5 CSRP1 TPT1 GLA MALRD1
Column: 12864_2024_10309_MOESM11_ESM.xlsx-Arkusz1-Unnamed_1

Genes (218): ORM1 GNS ROCK2 NCAM1 ROPN1L FLNC NUTF2 FAM3A BLMH SPON2 SEPTIN3 FCN1 ARHGDIA B2M CCT3 CAPZB MSLN ACTA1 MMP13 CTSZ ALPI CKMT1B CDH11 H4C16 ARSB CACNG1 AMPD2 EFNA1 EBI3 COCH PFN3 COL11A2 CABYR RLN3 NHLRC3 NME7 PPIL1 ATP6AP1 ACTL9 PYGL PGAM2 MELTF RETN ECM1 DPEP2 SMPDL3A PLCD1 SPINK2 MPO MUC2 CDH5 SPATA31A7 ANXA13 ATP6V1G1 BMP1 CADM1 GSTA1 ATP6V1A RC3H1 BPNT1 ATP8B1 MRPL54 PTER FBP1 ATL3 LRRC37A3 DSC3 FUCA1 ACTL7A IGFBP7 MUC19 NID1 CPVL S100B ATP1B2 OTUB1 APOC2 H2AZ1 APCS TKTL2 ARMCX4 PRKAR2A ASNS MB S100A6 CAPZA2 TUBA1C NLGN4X SLC9C1 DMBT1 RASA3 DPEP1 AGA STAB1 BBS2 CLSTN2 CLVS2 DDX42 COL1A1 NPC2 DBI PPT1 ARL6 ATP2B1 CANT1 PRKAR1A HSPA8 LRRK2 FKBP1A ENDOD1 ALDOB CCT6A AKR1A1 A2ML1 XPNPEP1 GNMT PARK7 ZAN AFF1 SH3BGRL3 CRYL1 PKIA CAST KRT14 BCAM ZPBP2 CD276 NAMPT MTHFD1 BBS7 AGRN CFAP36 ME1 CLRN2 SOD2 CDH16 KRT2 TNR SPACA9 NEDD8 SEMA4A DPYSL2 CD46 MMP21 FABP4 TUBA8 NDRG1 KLHL23 CTSL H2BC26 PCMT1 SKP2 TUBA1A TUBA4A FBN1 S100Z PPP2R1A MPI MUC5B ANTXR1 ACTB SEPTIN9 DIS3L2 YWHAH GDI1 ENPP6 MIA GAPDH CCT7 ASIP EIF4A2 HMGN2 LRRC37A LGMN BTN1A1 KLKB1 HYAL2 OGN PRCP TMPRSS11E PFKP AK5 PGK1 KIFC3 PNLIP JPT2 SPINT2 ANGPTL7 CNGB1 AGL FSTL1 ARSA ACTA2 FBXW5 ACR CA1 ODR4 SMPD3 PGLS TUBB NSFL1C PPCS SDCBP PPP3CC KRT18 LRP2 ANPEP RAB2A NECTIN1 CTSS MUC5AC PRKAR2B PDE1A POSTN CFL2 TMSB15A AMHR2 SEMA7A
Column: 12864_2024_10309_MOESM11_ESM.xlsx-Arkusz1-Unnamed_2

Paper: PMC11077782
